Paper: PMC11468587
Source: Rummagene, which extracts columns of genes from supplementary tables. Genes are given as human symbols even where the study used another organism, and not in the table's order.

Column: ADMA-33-2008788.nxml-Table_2-Symbol
Genes (83): ACVR1, SOX9, ACTA1, KCNK2, PIEZO2, SMAD9, HNF1A, IGF1, SPP1, ITGA1, FGF10, BGLAP, PTEN, VEGFA, TNC, VCL, TNMD, ITGB3, GDF6, ITGAX, BMP4, GDF7, ACAN, SCX, IBSP, PIK3CG, TWIST1, AHSG, GDF5, EGR1, GDF15, MKX, TBX5, COL3A1, BGN, ITGA2, PIEZO1, ALPL, SMAD3, PXN, SMAD4, SP7, COL4A1, COL11A1, ITGB5, TGFB1, COL14A1, HDAC1, KDR, SPARC, COL2A1, ITGB1, BMPR2, BMP7, ZYX, SMURF2, PTK2, ITGA3, COL5A1, DCN, THBS4, ITGA4, TRPA1, CASP3, HAT1, RUNX2, MGP, DLX5, COL6A1, ABCB1, SMURF1, BMP6, COL1A2, KAT2B, KCNK4, COL1A1, ITGA5, BMPR1A, BMP2, BMP1, TRPV1, COMP, TLN1

Column: ADMA-33-2008788.nxml-Table_3-Abbreviation
Genes (5): TNC, BGN, TNMD, SCX, DCN
